Paper: PMC5442843
Source: Rummagene, which extracts columns of genes from supplementary tables. Genes are given as human symbols even where the study used another organism, and not in the table's order.

Column: SCT3-6-1262-s001.docx-1-Cytokine_Growth_Factor
Caption: Supporting Information  Click here for additional data file
Genes (21): IL10 IL4 CCL5 IFNG IL5 OSM FGF9 CCL7 IL3 KITLG LIF IL18 EGF IL2 IL7 IL6 TNF IL11 CCL2 IL17A CXCL10
